Paper: PMC4150126
Gene lists read by software from the paper's tables and supplementary files (Rummagene). Names were converted to human gene symbols, whatever the organism studied; row order is not kept.

Column: elife02981s001.docx-0-Gene
Caption: siRNAs targeted to LBR, LMNB1, MAN1, or SMAD1 (10 nM, Invitrogen; Carlsbad, CA; see **Supplementary file 1A**)  (A) Sequences of siRNAs used in the study. (B) qRT-PCR primer sequences for human clock genes.DOI: http://dx.doi.org/10.7554/eLife.02981.020
Genes (10): LBR, SMAD1, SMAD9, SYNE1, LMNB1, EMD, SMAD3, SMAD5, LEMD3, SMAD2
